Source: Rummagene, which extracts columns of genes from supplementary tables. Genes are given as human symbols even where the study used another organism, and not in the table's order.

Genes (7): CDKN2A, SIGMAR1, PRNP, ATF4, AURKA, TP53, GPX4
Column: ijbsv17p0942.nxml--Targets
Caption: 7A, B, C, D; detailed docking scores and binding forms are shown in Table **1**  Docking details between the compound and the target proteinsGPX4TP53TRFCAURKAATF4NRF2SIGMAR1CDKN2APRNP

Paper: PMC8040315
